Paper: PMC12749056
Source: Rummagene, which extracts columns of genes from supplementary tables. Genes are given as human symbols even where the study used another organism, and not in the table's order.

Column: 41597_2025_6293_MOESM2_ESM.xlsx-Supplemental_Table_S2-
Genes (23): ITGB1BP2 MORC4 VSIG1 DGAT2L6 COL4A5 KIF4A TAF1 SLC7A3 RIPPLY1 ARHGAP6 CCDC160 PABIR3 TEX11 OTUD6A IGBP1 AWAT2 CXCR3 ARR3 MED12 MOSPD1 GDPD2 COL4A6 AWAT1

Column: 41597_2025_6293_MOESM3_ESM.xlsx-Supplementary_Table_S3-
Genes (16): HUWE1 AR ATRX PJA1 AMOT ABCB7 VGLL1 WNK3 P2RY10 CXCR3 PHKA1 MCF2 ARHGEF6 OCRL XPNPEP2 CD40LG
